Source: Rummagene, which extracts columns of genes from supplementary tables. Genes are given as human symbols even where the study used another organism, and not in the table's order.

Genes (7): PTPN11, ARID1A, LIN28B, TIAM1, ARID1B, ALK, ATRX
Column: v2.xml-Table_1-Gene

Paper: PMC3784814
